Paper: PMC7592597
Source: Rummagene, which extracts columns of genes from supplementary tables. Genes are given as human symbols even where the study used another organism, and not in the table's order.

Column: 13148_2020_940_MOESM13_ESM.xlsx-SHEET-Supplementary_Table_S12-Differently_changed_site_genes_between_patients_with_gastric_cancer_and_the_healthy_people
Caption: were significantly changed (P < 0.05), and detailed information is presented in Additional file **13**  Additional file 13: Supplementary Table 12. Differently changed site genes between patients with gastric cancer and the healthy people
Genes (21): PIDD1, FGF19, CTSL, PDGFB, TP53, TGFB2, SMARCD2, ARNT2, MCM7, TGFB3, NOTCH1, CCNE2, CDKN2A, GNA12, IL15RA, BRAF, WNT2, FGFR4, PRKCG, BID, EREG

Column: 13148_2020_940_MOESM12_ESM.xlsx-SHEET-Supplementary_Table_11_P_values_of_the_expression_of_site_genes_among_different_clinical_categories
Caption: were changed with statistical difference in the above four terms (Fig. 7c, Additional file **12**)  Additional file 12: Supplementary Table 11. P values of the expression of site genes among different clinical categories
Genes (43): FGFR4, WNT7B, FGF19, GNG11, TGFB1, ARNT2, NOTCH1, SMARCD2, BRAF, STAT5B, ITGA5, CDC14A, HMOX1, MCM7, SMARCD3, CASP3, TP53, GNA12, NFE2L2, PDGFB, CALM1, APC, TGFB2, CCNE2, WNT2, EREG, BID, CDKN1C, THBS1, ANK2, ESR2, PAK5, PIDD1, WNT6, TGFB3, IL15RA, CDKN2A, LAMA4, MLH1, PDGFRA, CTSL, PRKCG, GNB4
